Source: Rummagene, which extracts columns of genes from supplementary tables. Genes are given as human symbols even where the study used another organism, and not in the table's order.

Genes (50): ADRA2C, ADRB3, AGTR2, ADRA2B, ADM2, CALCA, CALCR, CHRNA1, ADRA2A, CHRM2, AVP, AGT, CALCB, ADM, ADCYAP1R1, BMP7, CHRM1, BMPR2, ADRA1D, AVPR1A, ADORA2B, ADRB2, AGTR1, CGA, CALCRL, AVPR1B, CHRNA10, BDNF, AVPR2, BOC, BMPR1B, ADRA1A, CCK, ADRB1, CCKAR, CHRNA2, ADCYAP1, ADRA1B, APLN, APLNR, ADORA1, CDNF, ARTN, BDKRB1, BRS3, CCKBR, CHRM5, CHRM3, BDKRB2, CHRM4
Column: 12885_2025_15202_MOESM1_ESM.docx-3-Table_S4_441_nerve-related_genes_from_KEGG_database

Genes (50): EDNRA, CHRNA4, CNR1, CORT, EPHA3, CHRNA6, EDN2, DRD5, DRD1, CHRNG, EDN1, CHRNB2, CNTFR, EPHA8, CNR2, DRD2, CSH1, EDNRB, EFNB3, CRHR2, CTSG, EFNB2, EPHA4, DCC, EDN3, CHRNA5, CYSLTR2, EPHA7, CHRNE, EPHA1, EFNA5, EFNA2, CHRND, CHRNA3, CHRNB1, CHRNB3, EFNA3, EPHA5, EFNA4, EFNA1, CYSLTR1, EPHA6, DRD3, DRD4, CSH2, CHRNA9, EPHB1, CRH, EPHA2, EFNB1
Column: 12885_2025_15202_MOESM1_ESM.docx-3-Table_S4_441_nerve-related_genes_from_KEGG_database_1

Genes (50): GABBR1, GABRG3, GABRR2, GABRR1, GABRG1, GH1, GDNF, GAL, FPR1, GALP, GFRA3, GABRA3, GABRB2, GFRA2, GABRR3, GFRA1, GABRP, F2RL2, EPHB4, GABRE, GABRA5, EPHB3, GALR2, GALR3, GABRA2, GABRG2, GABRB3, FYN, F2R, GFRA4, F2RL3, FSHB, EPHB2, FZD3, GABRA4, GABBR2, FPR2, GABRQ, FSHR, EPHB6, GALR1, GABRD, GABRA6, F2RL1, GABRA1, FPR3, GCG, GDF7, GCGR, GABRB1
Column: 12885_2025_15202_MOESM1_ESM.docx-3-Table_S4_441_nerve-related_genes_from_KEGG_database_2

Genes (50): GRIA1, GRID1, GRM4, GPHB5, GHSR, GRIA2, GHRHR, GIPR, GRM7, GRM6, GNRHR, GRIK5, GRM2, GNAI2, GNAI1, GPR50, GLRA1, GRIK1, GPR156, GNAI3, GRIN1, GRIN2D, GRIN3A, GRM1, GLP1R, GHRL, GRIN2C, GRM3, GRIN2A, GRIA3, GRID2, GPR35, GHRH, GLRA2, GRIK2, GLRA3, GRM5, GNRH2, GPR83, GLP2R, GRIN3B, GRIK4, GNRH1, GRIA4, GH2, GIP, GLRB, GRIK3, GHR, GPHA2
Column: 12885_2025_15202_MOESM1_ESM.docx-3-Table_S4_441_nerve-related_genes_from_KEGG_database_3

Genes (50): LPAR2, MC1R, INSL5, HTR3C, LEP, LPAR1, HTR3A, HTR7, IAPP, HTR1F, HCRTR2, HTR1A, HRH2, KISS1R, MAS1, MC2R, HRH1, LTB4R2, LPAR4, INSL3, GZMA, LEPR, LRRC4C, L1CAM, MANF, LHB, HCRT, HRH3, LTB4R, LRIG2, GRM8, HTR3B, GRPR, LPAR6, HCRTR1, KISS1, LPAR3, KNG1, HTR4, HTR6, HTR2B, HTR1B, HTR5A, HTR2C, HTR2A, HTR1D, HRH4, LRRC4, LHCGR, ITGB1
Column: 12885_2025_15202_MOESM1_ESM.docx-3-Table_S4_441_nerve-related_genes_from_KEGG_database_4

Genes (50): MLNR, P2RX1, NPVF, NPBWR2, NTF3, NPY1R, MC4R, MCHR2, NTRK3, NEO1, OPRD1, NPB, NPFFR1, NTNG1, NTSR1, MC5R, NPY5R, NTRK1, NTNG2, MTNR1A, MET, NTN1, NTRK2, OPRL1, NPY2R, MC3R, NR3C1, NPBWR1, OXT, NPFFR2, NRP1, OXTR, NRTN, NTN4, MCHR1, NTN3, NTS, NCK2, NPY, NTSR2, MTNR1B, NMUR1, NMBR, NMUR2, NGFR, OPRM1, NMU, OPRK1, MLN, NTF4
Column: 12885_2025_15202_MOESM1_ESM.docx-3-Table_S4_441_nerve-related_genes_from_KEGG_database_5

Genes (50): PTCH1, PLG, PRL, PENK, PLXNA3, P2RY1, PLXNA4, PTK2, PTGER4, PTGER3, PLXNA1, PTH2R, PTGIR, P2RY10, PTGER2, PRLH, PLXNC1, PTH, PRSS1, POMC, P2RX7, PSPN, PPY, PARD3, P2RY8, PTH2, P2RY14, P2RY4, PLXNB2, PMCH, P2RY2, PRLHR, P2RY13, P2RX4, PTGFR, PTGDR, PLXNB3, PLXNA2, PDYN, P2RX2, P2RX3, PRLR, P2RY6, PTAFR, PRSS2, PRSS3, PNOC, PLXNB1, PTH1R, PTGER1
Column: 12885_2025_15202_MOESM1_ESM.docx-3-Table_S4_441_nerve-related_genes_from_KEGG_database_6

Genes (50): S1PR3, QRFPR, SEMA6A, SEMA3C, SSTR1, SEMA6B, RYK, SEMA3B, SEMA5B, SEMA4B, SEMA7A, SCT, RXFP1, SEMA3F, RLN2, SLIT3, RGMA, SMO, SST, SLIT2, RLN3, SEMA4G, SLIT1, SEMA3E, SEMA4C, SEMA4D, SEMA5A, SEMA3D, PYY, SSTR2, ROBO2, ROBO1, SCTR, S1PR4, RGS3, S1PR5, S1PR1, SEMA4A, SEMA6C, SEMA3G, S1PR2, SEMA6D, RXFP2, SEMA3A, RASA1, SPX, SEMA4F, RLN1, RXFP3, ROBO3
Column: 12885_2025_15202_MOESM1_ESM.docx-3-Table_S4_441_nerve-related_genes_from_KEGG_database_7

Genes (41): UNC5C, TACR1, TACR2, TRPC4, SSTR4, UNC5B, VIP, TRPV1, UCN, TACR3, TAC1, TSHR, UTS2, VIPR2, TRPC5, UTS2R, TAC4, TSHB, TRPC3, TSPO, TRPC1, SSTR3, TAAR9, TBXA2R, UNC5D, TAAR8, TAAR2, UTS2B, UNC5A, SSTR5, TRHR, VIPR1, TAAR1, UCN3, TAC3, THRB, TAAR5, TRPC6, TRH, THRA, VGF
Column: 12885_2025_15202_MOESM1_ESM.docx-3-Table_S4_441_nerve-related_genes_from_KEGG_database_8

Paper: PMC12604206
